Paper: PMC11911636
Source: Rummagene, which extracts columns of genes from supplementary tables. Genes are given as human symbols even where the study used another organism, and not in the table's order.

Column: biolopen-14-061819-s1.pdf-1-Target
Genes (5): DDX3X NANOG PAX6 POU5F1 SOX2
